Paper: PMC8075003
Gene lists read by software from the paper's tables and supplementary files (Rummagene). Names were converted to human gene symbols, whatever the organism studied; row order is not kept.

Column: Table_1.doc-0-Gene
Caption: – (△Cttreat – △Ctcontrol). The sequences of the primers (Invitrogen) are shown in the **Supplementary Table 1**  Click here for additional data file
Genes (6): HAS2, PTX3, AREG, GAPDH, ADAMTS1, PCLAF
